Paper: PMC4776125
Source: Rummagene, which extracts columns of genes from supplementary tables. Genes are given as human symbols even where the study used another organism, and not in the table's order.

Column: fncel-10-00052.nxml--Symbol
Caption: Table **1**  Comparison of proteomic changes in oligodendrocytes (MO3.13 cells) after the indicated drug treatmentsAKAP10GDI2PHBLMNB1ALDOCPRDX6CCT7DNAJB11EEF2NPM1PDIA3RPL17RPS16ANP32BRALYRBMX
Genes (16): RBMX, AKAP10, RPL17, EEF2, ANP32B, ALDOC, LMNB1, CCT7, PDIA3, DNAJB11, PRDX6, NPM1, RALY, GDI2, PHB1, RPS16
